Gene lists read by software from the paper's tables and supplementary files (Rummagene). Names were converted to human gene symbols, whatever the organism studied; row order is not kept.

Genes (6): CYP27A1, CYP46A1, FGFR4, MYD88, NFKB2, TLR6
Column: mmc1.docx-0-Primer_name

Genes (11): ACOX2, CYP27A1, CYP46A1, FGFR4, GPBAR1, HNF4A, MYD88, NFKB2, TLR4, TLR6, TLR9
Column: mmc1.docx-2-Gene

Genes (9): ACAA1, DLEC1, MYD88, NFKB2, NSD1, STK36, TTLL4, UIMC1, ZNF346
Column: mmc1.docx-3-lncRNA_Gene_Symbol

Paper: PMC11369409
